Source: Rummagene, which extracts columns of genes from supplementary tables. Genes are given as human symbols even where the study used another organism, and not in the table's order.

Genes (8): AR, IFNGR1, IFNGR2, IL12B, IL12RB1, IL12RB2, IL23R, SPPL2A
Column: v1.xml-Table_1-Gene

Genes (7): AR, IRF8, ISG15, JAK1, RORC, STAT1, TYK2
Column: v1.xml-Table_2-Gene

Paper: PMC7275902
